Paper: PMC6636093
Source: Rummagene, which extracts columns of genes from supplementary tables. Genes are given as human symbols even where the study used another organism, and not in the table's order.

Column: 13072_2019_290_MOESM1_ESM.docx-1-Genomic_DNA_and_mitochondrial_DNA_primers
Caption: on histone acetylation and nuclear gene regulation, we utilized an immunodeficient hyperinsulinemic mouse model, Rag**1**  Additional file 1. Supplemental information Supporting materials and methods section, including supplementary Figures S1–S8 and Tables S1–S2
Genes (21): AEN CCDC86 CD274 CHORDC1 DKC1 GATAD2A HOMER1 HSPA8 LYAR MYBBP1A NOP16 NRF1 PFKFB4 POLR3G PPIA RGS4 RPL13A SURF6 TNIK UTP11 WDR43
